Paper: PMC7960226
Gene lists read by software from the paper's tables and supplementary files (Rummagene). Names were converted to human gene symbols, whatever the organism studied; row order is not kept.

Column: v1.xml-Table_1-Predicted_target
Genes (5): PRMT1, SLCO2B1, SLCO1B1, CHRM1, COMT

Column: v1.xml-Table_4-Target
Genes (5): PDE3A, DRD3, TBXA2R, SLCO1B1, COMT
